Paper: PMC10121712 (part 24 of 38)
Source: Rummagene, which extracts columns of genes from supplementary tables. Genes are given as human symbols even where the study used another organism, and not in the table's order.

Column: 41467_2023_37437_MOESM11_ESM.xlsx-OPCs_0_1-Unnamed_0
Caption: compared to all other cell states in the same cell type (Supplementary Datasets 7, **8**)  Supplementary Dataset 8
Genes (1317): ABCC2 ABCG1 ABHD11 ABHD13 ABHD17C ABHD2 ABI2 ABLIM1 ABR ABTB3 ACAN ACCS ACOX1 ACP2 ACSBG1 ACSL3 ACSS3 ACTB ACTG1 ACTN1 ACTN2 ACTR3 ADAM23 ADAM8 ADAMTS17 ADAMTS9 ADAMTSL1 ADCY2 ADCY7 ADGRB1 ADGRB3 ADGRG1 ADGRL3 ADGRV1 ADH5 ADM ADPRM AEBP1 AFAP1 AGAP1 AGT AGTPBP1 AJM1 AK8 AKAP12 AKAP17A ALCAM ALDH1A2 ALDH1A3 ALDH1L1 ALDH8A1 ALG3 ALKBH2 AMZ1 ANAPC16 ANAPC5 ANK2 ANKMY2 ANKRD10 ANKRD17 ANKRD20A1 ANKRD35 ANKRD55 ANKRD65 ANKS1A ANKS1B ANKZF1 ANO4 ANO6 ANTKMT ANTXR1 AOAH AP3B2 AP4S1 APBB1 APCDD1 APOD APOL2 APOLD1 AR ARAF ARAP2 ARF1 ARFGEF3 ARHGAP24 ARHGAP5 ARHGEF26 ARHGEF3 ARID1B ARID5A ARID5B ARL2BP ARL4A ARL4C ARL6IP5 ARMCX3 ARMH4 ARRDC2 ARSD ART3 ARV1 ARVCF ASAH1 ASAP1 ASH1L ASPH ASPSCR1 ATAD3C ATCAY ATF2 ATOSA ATP10B ATP1A1 ATP1A2 ATP2B3 ATP6AP1 ATP6AP2 ATP6V0B ATP6V0E2 ATP6V1E1 ATP6V1E2 ATP9B ATRNL1 ATXN1 B2M B3GALT5 B4GALNT4 B4GALT5 BAALC BACE2 BAG3 BANP BATF3 BCAN BCL2L11 BCL6 BEST1 BEST3 BET1 BEX1 BEX4 BGN BMP7 BMPR1B BNIP1 BOC BRINP1 BRPF3 BTBD17 BTBD7 BTD BTG1 BTN3A1 BTRC C12orf43 C12orf75 C12orf76 C1QBP C1QL1 C1QL2 C1RL C2orf69 C5orf15 C9orf153 CA3 CABLES1 CACNA1A CACNA1E CACNB2 CACNG4 CADM4 CADPS CALCRL CALD1 CAMK2D CAPZA1 CARMIL1 CARS1 CASKIN2 CASP7 CASZ1 CAV1 CAV2 CBFB CBX1 CC2D2B CCDC107 CCDC117 CCDC13 CCDC184 CCDC81 CCNA2 CCNI2 CCNQ CCSER1 CCT6B CD247 CD44 CD46 CD81 CD9 CDC14B CDC42 CDC42BPA CDCP1 CDH11 CDH19 CDH20 CDHR3 CDK14 CDK4 CDK8 CEACAM1 CECR2 CELF2 CELSR2 CEP112 CEP164 CEP19 CEP192 CEP97 CERS6 CFAP100 CFAP53 CFL1 CHAD CHD2 CHD9 CHDH CHKA CHP1 CHRDL1 CHRNA5 CHST11 CHST3 CHST7 CHST8 CHSY1 CIMIP5 CIT CKB CKMT2 CLASP2 CLDN15 CLIC4 CLPTM1 CLSTN1 CLVS2 CLYBL CMC2 CMTM5 CMTM8 CNDP2 CNNM4 CNOT2 CNP CNTN5 CNTNAP2 CNTNAP3B CNTNAP5 COL16A1 COL20A1 COL8A1 COL9A1 COL9A2 COMMD5 COQ10A CORIN CORO2A CORO2B COTL1 COX4I1 CPE CPNE8 CPO CPOX CRACDL CREB3L1 CREG1 CREM CRHBP CRISPLD2 CSGALNACT1 CSMD2 CSPG4 CSPG5 CSRP1 CSRP2 CST3 CTDSP2 CTNNA2 CTNND2 CTSC CTSF CUEDC1 CWC27 CYB5R2 CYBRD1 CYC1 CYP27A1 CYP39A1 CYP7B1 CYRIB DACH2 DAD1 DCAF5 DCTN3 DDHD1 DDR1 DGAT1 DGKB DHRS4L2 DIP2C DIPK1A DIPK1C DLC1 DLG2 DLG5 DLGAP4 DMAC2 DMGDH DNAH12 DNAJB1 DNAJB2 DNAJC6 DNASE1L2 DNM1L DNM3 DOCK10 DOCK4 DOCK5 DOCK9 DOLK DOLPP1 DOP1A DPF3 DPP10 DPY19L1 DSN1 DTNA DTNB DUSP6 EBP EEF2K EFEMP1 EFHD1 EGFR EHBP1 EIF3H ELF2 ELL2 ELOC ELP6 EMC3 EMILIN2 EMILIN3 ENHO ENOPH1 ENOX1 ENTPD1 ENTREP1 EPC2 EPHA6 EPHB1 EPN2 EPS15 EPS8 ERBB3 ERBB4 ERBIN ESYT2 ETV5 ETV6 EVA1C EWSR1 EXOSC8 F12 F3 F8 FAAP100 FABP5 FABP7 FAM107A FAM151B FAM171A2 FAM20C FAM216A FAM76A FAM89B FAT3 FAXDC2 FBLN2 FBXL22 FBXO11 FBXO32 FBXW12 FCHSD1 FERMT1 FGD3 FGF14 FGFR1 FKBP5 FKTN FLYWCH1 FMN2 FMNL3 FNDC10 FNDC3A FNDC3B FOS FOSL2 FOXJ3 FOXO1 FOXP1 FREM3 FRMD4B FRMD5 FRY FSIP2 FTH1 FTL FUNDC1 FUT9 FZD9 G3BP2 G6PC3 G6PD GABARAPL2 GABRB1 GABRG1 GADD45B GAGE10 GALNT13 GALNT7 GAP43 GAPDH GAPVD1 GAREM1 GBA1 GBP2 GDF10 GFAP GFPT2 GIPC2 GLDC GLI2 GLI3 GLIS3 GLMP GLRX GLUL GLYAT GNA12 GNAI1 GNPTAB GOLGA4 GOLGA6L10 GOLGA8A GOLM1 GPAA1 GPANK1 GPC2 GPC5 GPC6 GPD1L GPM6B GPNMB GPR12 GPR17 GPR37L1 GPRC5B GRIA4 GRID2 GRIK3 GRIN2A GRIN2D GRIP1 GSTM2 GSTM4 GULP1 H2AJ H2BC18 H2BC21 H4C8 HAP1 HAS2 HAX1 HBS1L HDAC4 HDAC8 HDAC9 HELB HEPACAM HEPN1 HERC1 HFM1 HGF HHIPL1 HIP1 HIP1R HMBOX1 HMG20A HMGB1 HMX1 HNRNPA1L2 HNRNPK HNRNPU HOPX HPRT1 HPSE2 HRH1 HS3ST1 HSPA1A HSPA1B HSPA1L HSPA4L HSPA6 HSPB1 HSPB8 HSPB9 HSPD1 HSPH1 HTRA1 HYAL2 IDI1 IFI16 IFIT2 IFIT3 IGFBP5 IGSF22 IL1RAPL1 INHA INHBA INPP5A INPP5F INTS6L IP6K2 IPCEF1 IQCH IQCM ITGA7 ITGA8 ITGB4 ITM2B ITM2C ITPA ITPKB ITPKC IWS1 JAGN1 JMJD1C JUN JUNB KALRN KANK1 KANK4 KANSL1 KAT2B KAT5 KATNAL2 KATNB1 KATNIP KCNA2 KCNE1 KCNF1 KCNH1 KCNJ16 KCNJ3 KCNMA1 KCNMB4 KCNQ5 KCNT2 KCTD14 KCTD16 KCTD3 KDELR1 KDM4C KDM7A KIAA0040 KIAA1217 KIAA1328 KIAA1549L KIAA1958 KIDINS220 KIF13A KIF15 KIF26B KIF3A KIF5C KITLG KLF3 KLHL32 KLHL7 KLRC1 KRAS KY LAMB4 LAMTOR5 LCOR LDHD LDLRAD3 LDOC1 LEKR1 LEMD3 LEPR LFNG LGALS3 LGI1 LIMA1 LIMS1 LIMS2 LINGO1 LINGO3 LIX1L LMAN2 LMO2 LMTK2 LNX1 LOXL2 LPGAT1 LPL LRFN3 LRIG1 LRMDA LRP1 LRP1B LRP4 LRPAP1 LRRC28 LRRK2 LRRN2 LRRTM3 LRRTM4 LRTM3 LSAMP LSMEM1 LUC7L3 LVRN LY6H LYN LYST LZTS1 MAGI2 MAML2 MAN2B2 MANEAL MAP2 MAP3K1 MAP3K14 MAP3K20 MAP3K4 MAP7 MAPK10 MAPK11 MAPK8 MARCHF1 MARCHF10 MARCHF2 MARCHF3 MARCKS MARCKSL1 MATN1 MATN2 MBD5 MBNL1 MBP MCPH1 MED13L MEGF11 MEOX2 MET METRN MFAP3L MFN2 MFSD8 MGAM MGME1 MID1 MKLN1 MKNK2 MLLT3 MMD2 MMP15 MMP17 MMP24OS MPG MPI MPPED2 MPZL1 MRM1 MROH9 MRPL42 MRPL54 MRPS10 MRPS18B MRTO4 MSI2 MSRA MSRB1 MSRB3 MSTO1 MT-ATP6 MT-CO1 MT-CO2 MT-CO3 MT-CYB MT-ND1 MT-ND2 MT-ND3 MT-ND4 MT-ND5 MT1M MTCH2 MTHFD2 MTMR6 MTX1 MXI1 MYDGF MYEF2 MYO5C MYOT MYRFL MYT1 NAA50 NAALAD2 NAGLU NAMPT NAPEPLD NAV1 NAXE NCALD NCAM2 NCOA1 NCOA4 NDN NDST4 NDUFAF6 NDUFB10 NDUFB5 NEK6 NELL2 NEMP2 NES NEU4 NFATC2 NFIB NFIL3 NFKBIZ NHLRC3 NHS NHSL3 NIN NINJ1 NIPSNAP3B NKAIN4 NKX2-2 NLGN1 NLGN3 NLGN4Y NLRP1 NME3 NMNAT3 NNAT NOL6 NPAS2 NPAS3 NPC1 NPEPL1 NRAS NRCAM NRG3 NRIP3 NRXN3 NSD1 NSG2 NSUN7 NTM NUMBL NUP42 NWD1 OAT ODAD3 OLFM1 OLIG1 OLIG2 OMG OPALIN ORAI3 ORC6 ORMDL2 OSBPL1A OSMR OVOL2 OXLD1 P2RX7 P2RY12 P4HA2 PACC1 PACS1 PACSIN3 PAH PALLD PAPLN PAPSS2 PAQR7 PARD3 PBLD PCDH15 PCDH9 PCDHGA1 PCGF5 PCMTD2 PCSK1N PCSK5 PCYOX1 PCYT2 PDCD2L PDE4B PDGFRA PDK2 PDPN PDXDC1 PDZD2 PDZRN3 PDZRN4 PEBP1 PEMT PEX11G PFKFB3 PGAP1 PGRMC1 PHACTR2 PHC2 PHF1 PHKG2 PHYHD1 PHYHIPL PIAS2 PICK1 PIGH PIK3CD PIK3IP1 PIK3R1 PITPNB PITPNC1 PITPNM2 PKM PLAT PLCD3 PLCG2 PLD2 PLEKHA1 PLEKHA5 PLEKHG1 PLEKHG4B PLEKHG5 PLEKHH1 PLLP PLOD2 PLP1 PLPP2 PLPP4 PLPP6 PLPPR5 PMP2 PMPCA PNLDC1 PNMA3 PNPLA3 PODXL POLR2G POMGNT2 POMT1 POP5 POU2F2 PPARGC1B PPIB PPP1CB PPP1R9A PPP2CB PPP2R2A PPP2R2C PPP2R5D PRDM16 PREB PREPL PREX1 PRICKLE2 PRIMA1 PRKCA PRKCB PRKD1 PRKG1 PROM1 PRR5L PRRC2B PRRT3 PRRX1 PRXL2B PSAP PSD3 PSD4 PSMB1 PSMC3IP PSMD8 PTGES2 PTMA PTN PTPN13 PTPRE PTPRJ PTPRT PXMP4 PYGL QPRT RAB26 RAB31 RAB3GAP1 RAB3IP RABAC1 RABGAP1L RAI2 RALYL RAMP1 RANBP3L RAPGEF5 RASA3 RASD1 RASGEF1C RBM22 RBM39 RBM4B RBMS3 RCAN2 RCOR3 RDH10 RECQL4 REDIC1 REPS2 RETREG1 RETSAT REV3L RFWD3 RFX3 RFX4 RFX7 RGCC RGS20 RHBDL3 RHOBTB2 RHOBTB3 RIC8B RIF1 RIMBP2 RIN2 RINT1 RIPOR3 RIT2 RNF125 RNF139 RNF144A RNF166 RNF169 RNF187 RNF213 RNPS1 ROBO1 RPGR RPL13 RPL15 RPL37A RPN1 RPP25L RPRM RPS6KA2 RPS6KA5 RRBP1 RTN4RL1 RYR3 S100A1 S100B SAMD4A SAMSN1 SAP25 SAPCD2 SASH1 SAT1 SBNO2 SCARA3 SCARB2 SCD5 SCG3 SCML1 SCN9A SCPEP1 SCRG1 SEC16B SEH1L SEL1L SELENOK SELPLG SEM1 SEMA3C SEMA3D SEMA3E SEMA5A SEMA6D SENP5 SERPINE3 SERPINH1 SETD6 SEZ6L SFMBT2 SFTPD SGCB SGCD SGCZ SGK1 SH3BP2 SH3GL2 SH3PXD2A SH3RF3 SHISA4 SHISA6 SHISA7 SHISA9 SHROOM2 SHROOM3 SIDT2 SIM2 SIPA1L2 SIX4 SLC14A1 SLC22A17 SLC22A23 SLC24A2 SLC25A10 SLC25A15 SLC25A17 SLC25A5 SLC2A13 SLC2A3 SLC35B2 SLC35D4 SLC35F4 SLC35F5 SLC39A12 SLC39A14 SLC46A1 SLC5A9 SLC66A3 SLC6A9 SLC7A10 SLC7A11 SLC7A5 SLC7A9 SLC9A7 SLC9A9 SLCO3A1 SLIT2 SLITRK2 SMAD9 SMARCA5 SMC1A SMG6 SMOC1 SNED1 SNRNP48 SNTG1 SNX22 SOCS3 SORBS1 SORBS2 SORCS1 SOX13 SOX4 SOX5 SOX8 SPAG7 SPAG9 SPARC SPARCL1 SPATA12 SPATA6 SPATA7 SPATA9 SPCS2 SPECC1 SPG7 SPHKAP SPINDOC SPMIP2 SPMIP6 SPOCK1 SPON1 SPPL2B SPR SPRED1 SPRY1 SPRY4 SPTBN1 SPTLC2 SRGAP1 SRP14 SRPX SRRM2 SRSF11 SSR2 ST6GAL1 STAG3 STARD13 STAT3 STK3 STK32A STK32B STMN1 STMN3 STMN4 STOML1 STOML2 STON2 STX19 STYXL1 SULF1 SULF2 SULT1A1 SUSD4 SUSD5 SYN2 SYNE2 SYNE3 SYNM SYNRG SYT11 TAB2 TACC2 TAF5 TAFA1 TANC1 TARBP1 TBC1D14 TBC1D5 TBL1XR1 TCAF1 TCAF2 TCAP TCEA3 TCF12 TEKT3 TENM2 TENM4 TERF2IP TEX15 TEX2 TEX29 TF TGFB2 THAP7 THBS4 THEM6 THY1 TIAM1 TIAM2 TIMCC TIMM13 TIMM17A TIMP4 TM7SF2 TM7SF3 TMA7 TMBIM6 TMC2 TMCC3 TMED8 TMEFF2 TMEM121 TMEM130 TMEM131 TMEM132C TMEM132D TMEM134 TMEM145 TMEM147 TMEM14C TMEM160 TMEM163 TMEM169 TMEM179 TMEM182 TMEM185A TMEM219 TMEM229A TMEM266 TMEM41A TMEM59 TMEM79 TMEM9 TMOD1 TMT1A TMTC2 TMX4 TNC TNFRSF11B TNFRSF1A TNIK TNK2 TNS3 TOP1 TOX TP53 TPM1 TPST1 TRA2A TRAF2 TRAF4 TRAPPC6A TRHDE TRIB3 TRIM24 TRIM46 TRIM62 TRIM69 TRIO TRIP4 TRMO TRNP1 TRPM3 TSC22D4 TSFM TSPAN12 TSPAN6 TSPAN7 TSPO TSPOAP1 TSPYL4 TTC16 TTC6 TTYH1 TUBA1C TUFM TXNIP UBASH3B UBC UBQLN2 UCK2 UEVLD UHRF2 UNC13B UNK UPF3B USP24 USP54 UST VAT1L VEGFA VEGFB VIM VPS28 VWC2L VXN WDR49 WSB1 WSCD1 WWOX WWTR1 XYLT1 YAP1 YARS1 YBX3 YIF1A YIPF3 YJEFN3 YWHAG ZBED8L ZBTB1 ZBTB14 ZBTB16 ZBTB20 ZBTB37 ZBTB48 ZCCHC24 ZCCHC7 ZDHHC8 ZEB1 ZFHX3 ZFHX4 ZFP36 ZFYVE16 ZFYVE28 ZGRF1 ZKSCAN1 ZMAT4 ZMIZ1 ZNF136 ZNF2 ZNF276 ZNF302 ZNF318 ZNF385D ZNF398 ZNF441 ZNF469 ZNF473 ZNF578 ZNF592 ZNF608 ZNF618 ZNF620 ZNF682 ZNF687 ZNF706 ZNF711 ZNF804A ZNF814 ZP3 ZSWIM6 ZZEF1

Column: 41467_2023_37437_MOESM11_ESM.xlsx-OPCs_0_3-Unnamed_0
Caption: compared to all other cell states in the same cell type (Supplementary Datasets 7, **8**)  Supplementary Dataset 8
Genes (1360): ABCA2 ABCA8 ABCB9 ABCC2 ABCC9 ABHD2 ABHD6 ABI3BP ABLIM1 ABR ACACB ACAP2 ACER3 ACSBG1 ACSL3 ACSM5 ACTN1 ACVR2A ADAM11 ADAM12 ADAMTS17 ADAMTSL1 ADAMTSL3 ADAP1 ADCY2 ADCY7 ADGRL1 ADGRL2 ADGRL3 ADGRV1 ADRA1B AFF2 AFMID AGAP1 AGAP3 AGAP4 AGPS AIFM3 AJM1 AK5 AKAP10 AKAP13 AKAP9 ALDH1A1 ALDH1A2 ALDH1A3 ALDH8A1 ALG11 ALK ALKBH4 ANAPC5 ANGEL1 ANGEL2 ANGPT1 ANGPT2 ANGPTL1 ANGPTL2 ANK1 ANKRD12 ANKRD13A ANKRD18A ANKRD28 ANKRD30B ANKRD30BL ANKRD44 ANLN ANO2 ANXA11 APAF1 APBB2 APCDD1 APEX1 APLP1 APOD APPL2 AQP1 ARHGAP10 ARHGAP17 ARHGAP24 ARHGAP26 ARHGAP29 ARHGAP31 ARHGAP42 ARHGEF3 ARL4C ARL6IP4 ARRDC2 ASAH1 ASIC4 ASMTL ASTN2 ATAD1 ATAD2B ATP10B ATP13A4 ATP1A2 ATP1B1 ATP5F1D ATP8A2 ATP8B1 ATXN1 AUTS2 B3GAT1 B4GALT4 BAG3 BAIAP2 BBLN BBS7 BCAN BCAS1 BCHE BCL11A BEST1 BICC1 BID BIN1 BIRC6 BMERB1 BMP7 BMPR1A BMPR1B BMS1 BPNT1 BRINP3 BRSK2 BRWD3 BTAF1 BTBD1 BTBD17 BTD C10orf143 C1QTNF4 C1orf115 C1orf52 C2CD5 C2orf80 C4orf50 C8orf34 C9orf153 CA1 CA10 CA2 CABP1 CACNA1B CACNA1C CACNA1I CACNB2 CACNB4 CACNG3 CACNG4 CADPS CALB2 CALM1 CALM3 CALY CAMK2A CAMK2B CAMK2D CAMK2N1 CAMKK1 CAMKV CAMSAP2 CAP2 CAPS2 CARMIL1 CASKIN2 CBFA2T3 CBR4 CCBE1 CCDC146 CCDC24 CCDC3 CCDC50 CCDC85A CCDC88B CCK CCSER2 CD22 CD44 CD46 CD9 CDH11 CDH12 CDH8 CDH9 CDHR3 CDK5R1 CDS1 CEBPB CELF2 CELF4 CEND1 CEP162 CEP70 CFAP161 CFAP221 CFTR CHCHD3 CHD1L CHD4 CHD5 CHD7 CHDH CHGA CHKA CHL1 CHM CHRM2 CHRM3 CHRNA7 CHST1 CHST11 CHST8 CHST9 CIAO1 CIAPIN1 CLASP2 CLCN6 CLDN10 CLDN15 CLEC14A CLEC2D CLIP2 CLMN CLMP CLUH CMC2 CMTM5 CNOT4 CNR1 CNTN4 CNTN5 CNTNAP2 CNTNAP3B CNTNAP4 COA1 COBL COBLL1 COL11A1 COL19A1 COL21A1 COL4A3 COL4A4 COL4A5 COL9A1 COL9A2 COLEC12 COPS4 COPS7A COQ10A CORIN CORO2B CORO6 CPEB4 CPLX1 CPLX2 CPSF6 CPT1A CREB3L1 CREBZF CREG2 CREM CRYAB CSAD CSGALNACT1 CSMD3 CSTF2 CTNNA3 CTSL CTSO CTXN1 CUL2 CWF19L2 CXCL14 D2HGDH DAAM2 DAP DAPK1 DCLK1 DDHD1 DDN DDX20 DDX3Y DENND4C DENR DGKG DHFR DHRS3 DHRS7 DHX32 DHX33 DHX35 DIPK1C DIRAS1 DIXDC1 DKK3 DLG4 DLGAP1 DLGAP2 DMGDH DMTN DNAH6 DNAJB2 DNASE1L2 DNER DNHD1 DNM1 DOC2A DOCK1 DOCK10 DOCK9 DOK6 DPF3 DPP10 DPP6 DPP7 DPY19L4 DPYD DRC11 DRC9 DSCAM DSCC1 DUOX1 DYNLL1 DYSF EBP EDEM2 EEF1D EEPD1 EFEMP1 EFHD1 EFNA5 EGFL7 EHD4 EID2B EIF3M EIF4G3 ELAVL2 ELAVL3 ELP1 EMB EMC2 EMC7 EMD ENAH ENC1 ENO2 ENOX1 ENSA ENTPD1 EPB41 EPC1 EPHA10 EPHA4 EPHA6 EPHA7 EPHB2 EPHB6 EPM2A EPN2 ERCC8 ERO1B ETV5 EVI5 EVI5L EXOSC2 EXOSC8 EYA4 FAIM2 FAM107A FAM110B FAM135A FAM13A FAM149B1 FAM227B FAM241B FAT4 FAXDC2 FBLL1 FBRSL1 FBXL16 FBXL19 FBXO7 FCHSD2 FEM1A FEZ2 FGD3 FGF12 FGF13 FGFR1 FGFR2 FILIP1L FKBP8 FMN1 FMN2 FMNL3 FNBP4 FNDC3A FOSL2 FOXP2 FRAS1 FRMD4A FRMD5 FRMPD4 FRS2 FSTL4 FSTL5 FXYD7 FYN GABBR2 GABRA1 GABRA2 GABRA4 GABRA5 GABRB2 GABRD GABRG1 GABRG2 GABRG3 GAD1 GAD2 GALNT10 GALNT13 GALNT14 GALNT16 GALNT17 GALNT18 GALNT9 GALNTL6 GAPVD1 GAS7 GATAD1 GBE1 GDA GFAP GFRA1 GFRA2 GIGYF2 GIPC2 GJA1 GJC2 GLDN GLI3 GLIS1 GLIS3 GLRA2 GLRA3 GNPAT GNPDA1 GNPTAB GOLGA1 GOLGA2 GOLGA7B GPANK1 GPCPD1 GPD2 GPM6A GPR37L1 GPR63 GPSM1 GPSM2 GRAMD1C GREB1 GREB1L GREM2 GRIA1 GRIA2 GRIA4 GRID1 GRIK4 GRIN1 GRIN2A GRIN3A GRIP1 GRIP2 GRK5 GRM1 GRM3 GRM5 GSDMB GSK3B GSTA4 GSTM3 GSTP1 GTF2H2C GUCY1A1 GULP1 GYG1 HARS2 HCN1 HDAC10 HECTD1 HFM1 HGSNAT HIP1 HIP1R HLTF HMGB1 HMGCLL1 HNRNPC HNRNPD HOMEZ HOOK1 HOOK2 HOPX HPCAL4 HPS5 HPSE2 HRH2 HRH3 HS2ST1 HS3ST2 HS3ST4 HS3ST5 HS6ST1 HS6ST3 HSD17B12 HSP90AA1 HSP90AB1 HSPA1A HSPB1 HSPB8 HSPH1 HTR1E HTR2A HTR4 HTRA1 IBTK ID2 ID3 IDE IDH1 IDS IFIT2 IGF1 IGSF21 IL12RB2 IL1RAPL2 IL3RA ING4 INKA2 INO80D INTS10 INTS6L INVS IPMK IQCJ-SCHIP1 IQSEC3 IRAG1 ITCH ITGAV ITPKB ITPR1 ITPR2 JAG2 JAKMIP1 JARID2 JHY JPH3 JUNB KALRN KANK1 KAT2B KATNAL2 KCNAB2 KCNB2 KCNC2 KCNC3 KCNH1 KCNH7 KCNH8 KCNIP1 KCNJ2 KCNJ3 KCNJ4 KCNQ1 KCNQ5 KCNT1 KCTD12 KHDRBS2 KIAA0319 KIAA0930 KIAA1549L KIF13A KIF1A KIF1C KIF26B KIF2A KIF3A KIF6 KIFC2 KIRREL3 KLHL1 KLHL29 KLHL5 KLHL7 KLRC4-KLRK1 KMT2C KMT2E LAMA3 LDLRAP1 LGI1 LGI4 LHFPL3 LHFPL5 LIMA1 LIMCH1 LIMD1 LINGO1 LINGO2 LMNB1 LONP2 LPAR1 LRCH3 LRMDA LRP12 LRP4 LRRC4C LRRK2 LRRN1 LRRTM4 LRTM3 LUZP2 LYPD6B LYPLAL1 MADCAM1 MAF MAFB MAGI2 MAML2 MAMLD1 MAN1A1 MAN2A1 MAN2A2 MAP1A MAP1B MAP3K1 MAP3K9 MAP4K5 MAP7 MAPK11 MAPK8IP1 MAPK8IP2 MARCHF11 MARCHF3 MARCHF4 MARCHF7 MARCHF8 MARCKS MARCKSL1 MASP1 MAST3 MBD3 MBOAT7 MCHR2 MDGA2 ME1 MEF2C MEGF11 MET METTL15 METTL3 MFN1 MGAT4C MGAT5B MGLL MGME1 MICAL2 MIER1 MKLN1 MKNK2 MKX MLIP MLXIPL MMP16 MMS19 MNAT1 MOBP MON2 MPHOSPH8 MPPED1 MPPED2 MPZL1 MROH6 MRPL14 MRPL33 MRPL39 MRPL41 MRPL48 MRPS10 MRPS5 MSL1 MT-ATP6 MT-ATP8 MT-CO1 MT-CO2 MT-CO3 MT-CYB MT-ND1 MT-ND2 MT-ND3 MT-ND4 MT-ND4L MT-ND5 MT-ND6 MTDH MTERF1 MTF2 MTMR10 MTMR7 MTREX MTSS1 MTSS2 MTURN MTUS2 MYEF2 MYL11 MYO1D MYO1E MYO5B MYO9A MYRIP MYT1 NAA25 NAA35 NAALAD2 NAP1L3 NAPEPLD NAV1 NAV2 NAXE NBL1 NBPF12 NCDN NCOA7 NCOR1 NCS1 NDRG4 NDST3 NDST4 NDUFC2-KCTD14 NECAB1 NEDD4L NEFL NEFM NEK10 NEK7 NELL2 NEO1 NEURL1 NEUROD2 NF1 NFASC NFE2L2 NGEF NGLY1 NHS NID1 NIPAL3 NKAIN2 NKAIN3 NKAIN4 NLGN1 NLGN4X NLN NNAT NOB1 NOL4 NOS1AP NOTCH2 NOVA1 NPL NPM1 NPR3 NPTX1 NR2F2 NRCAM NRG1 NRG2 NRGN NRIP3 NRN1 NRXN1 NRXN3 NSD1 NSG2 NSRP1 NTM NTN4 NUAK1 NUP42 NUPR1 NWD2 NYAP2 OCA2 OFD1 OLFM3 OLIG1 OPCML OPHN1 OPRD1 OPTN OSBPL10 OSGEPL1 OTUD4 OXCT1 P2RY11 P4HA2 PACC1 PACSIN1 PAH PALM2AKAP2 PARD3 PARM1 PARP6 PCCA PCDH15 PCDH9 PCDHB15 PCED1B PCLO PCMTD2 PCSK2 PDCD6IP PDE1A PDE2A PDE4A PDE4B PDIA2 PDLIM5 PDXDC1 PDZD2 PDZD4 PDZRN3 PEA15 PEAK1 PEX1 PEX5L PGAM5 PHACTR1 PHACTR2 PHF14 PHF3 PHTF2 PHYHIP PHYKPL PI16 PIAS4 PID1 PIEZO2 PIGB PIH1D1 PIK3C2A PIK3R1 PIP5K1C PITPNM1 PKD2 PLA2G7 PLAT PLCD3 PLCG2 PLCH1 PLCXD3 PLD2 PLEC PLEKHA2 PLEKHA5 PLEKHG4B PLK5 PLLP PLP1 PLS3 PLSCR4 PLXNA4 PLXND1 PMS1 PNLDC1 PNMA2 PNPLA6 POGLUT3 POLR1B POLR3F POMT1 POP5 POU6F2 PPDPF PPFIA2 PPFIBP2 PPIL3 PPM1B PPP1R9A PPP1R9B PPP2R2C PPP3CA PPP3CC PPP4R1 PRB2 PREX2 PRKAG1 PRKCG PRKCI PRKG1 PRLR PRMT8 PRMT9 PRPF40A PRPF40B PRR16 PRRC2C PRSS51 PSD PTCH1 PTCHD1 PTCHD4 PTGES3 PTGIS PTK2 PTK2B PTPDC1 PTPN12 PTPN5 PTPRB PTPRD PTPRG PTPRN PTPRR PTPRZ1 PUM1 PWWP2B PZP QDPR QKI QRICH2 RAB11FIP4 RAB18 RAB31 RAB37 RAB3A RAB3B RAB3GAP2 RAB8B RABGAP1L RABL6 RAI14 RALGAPA1 RALYL RAMP1 RANGAP1 RAP1GAP2 RAPGEF5 RAPGEF6 RARRES2 RASAL1 RASGEF1A RASGEF1B RASGRF1 RASGRF2 RBAK-RBAKDN RBBP7 RBFOX1 RBFOX2 RBFOX3 RBIS RBM26 RBM39 RBMX RBPMS RCAN2 RCBTB1 RCN2 RDH11 RECK RELN REPS1 RERG REV3L RGP1 RGS1 RGS2 RGS4 RGS6 RHBDD2 RHBDL2 RIC3 RICTOR RIF1 RIMBP2 RIMS3 RIMS4 RIN2 RIPOR2 RIPOR3 RNF135 RNF170 RNF208 RNF213 RNF220 RNF6 ROBO2 RORB RPGR RPL36 RPS6KA5 RRN3 RSPO2 RTCB RTN3 RUFY4 RUNDC3A RYR2 RYR3 S100B SAMD12 SAMD5 SAP25 SATB2 SBF2 SCAF8 SCARA3 SCARB2 SCD5 SCMH1 SCN1A SCN1B SCN2B SCN3B SCRG1 SCRT1 SCUBE2 SCYL2 SCYL3 SDF2 SEC11C SEC14L2 SEC14L5 SEC23A SEC23B SEC24D SEC31A SEC63 SEMA3C SEMA5A SEMA6D SENP6 SENP7 SEPSECS SEPTIN3 SERINC1 SERPINE2 SERPINI1 SETD5 SFMBT2 SGCE SGIP1 SH3GL2 SH3GL3 SH3RF3 SH3TC2 SHANK2 SHC3 SHROOM3 SHTN1 SIAH3 SIDT1 SIK3 SKAP2 SKIC3 SLC11A2 SLC12A5 SLC15A4 SLC17A7 SLC1A2 SLC24A2 SLC25A13 SLC25A15 SLC25A16 SLC25A27 SLC26A3 SLC26A4 SLC26A5 SLC29A2 SLC30A3 SLC30A9 SLC35B3 SLC35F1 SLC35F4 SLC35F5 SLC35H1 SLC38A9 SLC39A11 SLC39A12 SLC3A1 SLC40A1 SLC4A1AP SLC4A4 SLC66A3 SLC6A15 SLC6A17 SLC6A7 SLC9A9 SLC9B2 SLC9D1 SLCO3A1 SLCO5A1 SLF2 SLIT2 SLIT3 SLITRK2 SLX4 SMAP1 SMOC1 SMURF2 SNAPC3 SNCB SND1 SNPH SNRPN SNX1 SNX10 SNX22 SNX4 SNX9 SOHLH1 SORBS1 SORCS2 SORCS3 SOS2 SOWAHA SOX13 SOX5 SOX6 SPAG9 SPATA6 SPDYE1 SPDYE2 SPDYE5 SPG11 SPINDOC SPNS2 SPPL2B SPRED1 SPRY4 SPSB4 SPTLC2 SRCIN1 SRGAP2 SRGAP3 SRP14 SRRM3 SRRM4 SRSF11 SRSF6 SRSF7 SSTR2 ST18 ST6GALNAC3 ST6GALNAC5 ST8SIA4 STK32A STK33 STMN2 STRN3 STT3B STX1A STXBP4 SUCO SUGCT SULF2 SULT4A1 SUMO3 SUN2 SUPT3H SUSD5 SV2B SVEP1 SYBU SYCE2 SYN1 SYN3 SYNC SYNGR3 SYNPO SYNPO2 SYNPR SYT1 SYT13 SYT4 SYT7 TAB2 TACC2 TAFA4 TAOK1 TBC1D19 TCAP TCERG1L TCF7 TCOF1 TDRKH TEAD1 TENM2 TENM3 TENM4 TENT2 TET1 TEX2 TEX29 TFB1M TFIP11 TGFB2 THAP6 THSD7B TIAM2 TIMM8B TIMM9 TM7SF3 TMC2 TMC6 TMED3 TMED9 TMEM132C TMEM135 TMEM144 TMEM163 TMEM179B TMEM38B TMEM41A TMEM43 TMEM47 TMEM87A TMSB4X TMTC1 TMTC2 TNK2 TNKS TNNT2 TNR TNS3 TP53I3 TPCN1 TPPP TPST1 TRAPPC2 TRHDE TRMT10A TRNT1 TRPC1 TRPC3 TRPC4 TRPC5 TRPC6 TRPM2 TRPM3 TSHZ2 TSPYL1 TSPYL4 TTC21B TTC28 TTC9C TTYH3 TUBA1B TUBGCP4 TXNIP UBALD1 UBAP2 UBE2D4 UBE2E1 UBE2Q2 UBE3A UCHL1 UNC13A UNC13B UNC13C UNC5A UNC5D UNC79 UNC80 UPF3A URI1 USP15 USP24 USP40 USP43 USP48 USP6NL UST VCAN VIPR2 VIRMA VMP1 VSNL1 VSTM2A VSTM2L VWC2L WASF3 WBP2NL WDFY1 WDFY3 WDR45B WDR77 WFDC1 WIPF3 WNK2 WSB1 WSCD1 WSCD2 WWP2 XRCC6 XYLT1 YIF1A YJEFN3 YWHAG YWHAH ZBED3 ZBTB7A ZC3H7A ZCCHC17 ZCCHC24 ZDHHC14 ZDHHC21 ZDHHC22 ZFAND1 ZFP2 ZFPM2 ZFY ZFYVE16 ZGLP1 ZMAT4 ZMYM4 ZMYND19 ZNF155 ZNF16 ZNF207 ZNF248 ZNF264 ZNF276 ZNF30 ZNF302 ZNF350 ZNF385B ZNF385D ZNF44 ZNF462 ZNF491 ZNF529 ZNF536 ZNF540 ZNF568 ZNF569 ZNF571 ZNF638 ZNF644 ZNF649 ZNF66 ZNF675 ZNF74 ZNF76 ZPBP ZSWIM1 ZSWIM4 ZSWIM6
